Source: Rummagene, which extracts columns of genes from supplementary tables. Genes are given as human symbols even where the study used another organism, and not in the table's order.

Genes (1043): AACS AADAT AASDH ABCB11 ABCC1 ABCD1 ABCD2 ABCD3 ABCD4 ABCG5 ABCG8 ABHD1 ABHD12 ABHD16A ABHD2 ABHD3 ABHD5 ABHD6 ABL1 ACAA1 ACAA2 ACACA ACACB ACAD10 ACAD11 ACAD9 ACADL ACADM ACADS ACADSB ACADVL ACAT1 ACAT2 ACBD4 ACBD5 ACBD7 ACLY ACOT1 ACOT11 ACOT12 ACOT2 ACOT4 ACOT6 ACOT7 ACOT8 ACOX1 ACOX2 ACOX3 ACOXL ACSBG1 ACSBG2 ACSF2 ACSF3 ACSL1 ACSL3 ACSL4 ACSL5 ACSL6 ACSM1 ACSM2A ACSM2B ACSM3 ACSM4 ACSM5 ACSM6 ACSS1 ACSS3 ACTN3 ADAM9 ADH4 ADH5 ADH7 ADHFE1 ADIPOQ ADIPOR1 ADIPOR2 ADNP2 ADORA1 ADPGK ADPRS ADTRP AGAP3 AGMAT AGXT AGXT2 AIF1 AIFM1 AIFM2 AIG1 AKR1B1 AKR1C1 AKR1C2 AKR1C3 AKR1C4 AKT1 AKT2 ALAD ALB ALDH18A1 ALDH1L2 ALDH3A2 ALDH3B1 ALDH4A1 ALDH5A1 ALDOA ALDOB ALDOC ALKBH7 ALOX12 ALOX12B ALOX15 ALOX15B ALOX5 ALOX5AP ALOXE3 ALS2 AMACR AMDHD1 AMT ANGPTL3 ANGPTL4 ANGPTL7 ANGPTL8 ANKRD2 ANKZF1 ANXA1 AOAH APEX1 APOA1 APOA4 APOA5 APOC1 APOC2 APOC3 APOC4 APOD APOE APOH APOM APP APPL2 APTX AQP1 AREG ARG1 ARG2 ARL2 ARL6IP5 ARNT ART4 ASAH1 ASAH2 ASAH2B ASL ASNS ASNSD1 ASRGL1 ASS1 ATCAY ATF2 ATF4 ATOX1 ATP13A2 ATP2A2 ATP2B4 ATP6V1B1 ATP7A ATRN AUH AVP AVPR1A AWAT1 AWAT2 AXL BAAT BAD BAG5 BAK1 BCL2 BDH2 BECN1 BLOC1S6 BMAL1 BMP7 BNIP3 BPGM BRCA1 BRF2 BTG1 BTK C19orf12 C1QTNF3 C3 CA3 CAD CAMKK2 CAPN2 CASP3 CAT CAV1 CBFA2T3 CBR1 CBR4 CBS CCS CD36 CD38 CD74 CDK1 CDO1 CEACAM1 CEL CES1 CES2 CETP CHCHD2 CHD6 CHRNA4 CHUK CLIC2 CLN3 CLN8 CNR1 COA8 COL1A1 CPEB2 CPS1 CPT1A CPT1B CPT1C CPT2 CRAT CRK CROT CRYAB CRYGD CRYL1 CSAD CTH CTNNB1 CTPS1 CTPS2 CYB5B CYGB CYP1A1 CYP1A2 CYP1B1 CYP24A1 CYP2A13 CYP2A6 CYP2A7 CYP2B6 CYP2C18 CYP2C19 CYP2C8 CYP2C9 CYP2D6 CYP2E1 CYP2F1 CYP2J2 CYP2S1 CYP2U1 CYP3A4 CYP4A11 CYP4A22 CYP4B1 CYP4F11 CYP4F12 CYP4F2 CYP4F3 CYP4F8 CYP4V2 CYP4Z1 CYP7A1 DAGLA DAGLB DAO DAPK1 DBI DDAH1 DDAH2 DDIT4 DECR1 DECR2 DEGS1 DENND5B DGAT1 DGAT2 DGKK DGLUCY DHCR24 DHFR DHFR2 DHRS2 DHTKD1 DIABLO DLAT DLD DUOX1 DUOX2 ECH1 ECHDC1 ECHDC2 ECHDC3 ECHS1 ECI1 ECI2 ECT2 EDN1 EDN2 EDNRA EGFR EHHADH EIF2S1 EIF6 ELOVL1 ELOVL2 ELOVL3 ELOVL4 ELOVL5 ELOVL6 ELOVL7 EMB ENDOG ENO1 ENO2 ENO3 ENO4 ENTPD5 EP300 EPAS1 EPHX1 EPX ERCC1 ERCC2 ERCC3 ERCC6 ERCC6L2 ERCC8 ERFE ERLIN1 ERLIN2 ERMP1 ERN1 ERO1A ETFA ETFB ETFBKMT ETFDH ETV5 EZH2 FA2H FAAH FAAH2 FABP1 FABP2 FABP3 FABP5 FADS1 FADS2 FADS3 FADS6 FAH FANCC FANCD2 FAR1 FAR2 FASN FBLN5 FBP1 FBXO7 FBXW7 FER FITM2 FKBP1B FOS FOSL1 FOXK1 FOXK2 FOXO1 FOXO3 FPGS FTCD FUNDC2 FUT8 FXN FYN FZD1 G6PD GAD1 GAD2 GALK1 GAPDH GAPDHS GART GATA4 GBA1 GCAT GCDH GCH1 GCK GCKR GCLC GCLM GCSH GFER GFPT1 GFPT2 GGT1 GGT5 GGT6 GGT7 GGTA1 GGTLC1 GGTLC2 GGTLC3 GHSR GIP GIT1 GJB2 GLDC GLRX GLRX2 GLS GLS2 GLUD1 GLUD2 GLUL GLYAT GLYATL1 GLYATL1B GLYATL2 GMPS GNPAT GOT1 GOT2 GPAM GPAT2 GPAT4 GPD1 GPI GPIHBP1 GPR37 GPR37L1 GPT GPT2 GPX1 GPX2 GPX3 GPX4 GPX5 GPX6 GPX7 GPX8 GSKIP GSR GSS GSTA1 GSTK1 GSTM1 GSTM2 GSTM4 GSTO1 GSTO2 GSTP1 GSTZ1 HACD1 HACD2 HACD3 HACD4 HACL1 HACL2 HADH HADHA HADHB HAGH HAL HAO1 HAO2 HBA1 HBA2 HBB HBD HBE1 HBG1 HBG2 HBM HBQ1 HBZ HDAC2 HDAC4 HDAC6 HEBP2 HGF HIF1A HK1 HK2 HK3 HKDC1 HMGCL HMGCLL1 HMGCS2 HMOX1 HMOX2 HNF4A HNRNPM HOGA1 HP HPGD HPGDS HSD17B10 HSD17B12 HSD17B4 HSD17B8 HSF1 HSPA1A HSPA1B HSPB1 HTD2 HTR2A HTRA2 HYAL1 HYAL2 IDH1 IFNG IGF1 IL10 IL18 IL18BP IL1A IL1B IL6 IMPACT INS INSIG1 INSIG2 INSR IPCEF1 IRS1 IRS2 IVD JAK2 JMJD8 JUN KCNA5 KDM6B KEAP1 KLF2 KRT1 LANCL1 LDHA LDHAL6B LDHB LDHC LDHD LEP LGSN LIAS LIPC LIPG LIPH LIPI LOC102724560 LONP1 LONP2 LPCAT3 LPGAT1 LPIN1 LPIN2 LPIN3 LPL LPO LRRK2 LTC4S LYPLA1 LYPLA2 MACROH2A1 MAP1LC3A MAP3K5 MAPK1 MAPK13 MAPK14 MAPK3 MAPK7 MAPK8 MAPK9 MAPKAP1 MAPT MBL2 MBLAC2 MCAT MCEE MCL1 MCTP1 ME1 ME2 ME3 MEAK7 MECP2 MECR MED13 MELK MET MFSD2A MGAT3 MGLL MGMT MGST1 MGST2 MGST3 MICB MID1IP1 MIF MLXIPL MLYCD MMP14 MMP2 MMP3 MMP9 MORC2 MPC1 MPC1L MPC2 MPO MPST MPV17 MSMO1 MSRA MSRB2 MSRB3 MT3 MTF1 MTHFD1 MTHFS MTLN MTTP MYC MYEF2 NAAA NAGS NAPRT NCF1 NCOA7 NCOR1 NDUFA12 NDUFA6 NDUFAB1 NDUFB4 NDUFS2 NDUFS8 NEIL1 NET1 NFE2L1 NFE2L2 NIT2 NME5 NME8 NOL3 NONO NOS1 NOS2 NOS3 NOX1 NOXRED1 NQO1 NR1H2 NR1H3 NR1H4 NR4A2 NR4A3 NUDT1 NUDT15 NUDT19 NUDT2 NUDT7 NUDT8 NUPR1 NXN OAT OGDH OGDHL OGG1 OGT OLAH OSER1 OTC OXCT1 OXCT2 OXR1 OXSM OXSR1 P2RX7 P4HB PAGE4 PAM PANK2 PARK7 PARP1 PAWR PAX2 PC PCCA PCCB PCGF2 PCK1 PCK2 PCNA PDCD10 PDE8A PDGFD PDGFRA PDGFRB PDHA1 PDHA2 PDHB PDHX PDK1 PDK2 PDK3 PDK4 PDLIM1 PECR PEDS1 PENK PER2 PEX13 PEX2 PEX5 PEX7 PFAS PFKFB1 PFKFB2 PFKL PFKM PFKP PGAM1 PGAM2 PGAM4 PGK1 PGK2 PGM1 PHGDH PHYH PIBF1 PINK1 PJVK PKD2 PKLR PKM PLA2G10 PLA2G12B PLA2G15 PLA2G1B PLA2G2F PLA2G3 PLA2G4A PLA2G4B PLA2G4C PLA2G4D PLA2G4F PLA2G5 PLA2R1 PLAA PLEKHA1 PLIN5 PLK3 PLP1 PM20D1 PML PNKD PNKP PNPLA3 PNPLA8 PNPT1 PON2 POR PPARA PPARD PPARG PPARGC1A PPARGC1B PPAT PPIA PPIF PPP1R15B PPP2CB PPT1 PPT2 PRAP1 PRDX1 PRDX2 PRDX3 PRDX4 PRDX5 PRDX6 PRKAA1 PRKAA2 PRKAB1 PRKAB2 PRKAG1 PRKAG2 PRKAG3 PRKAR2B PRKCD PRKD1 PRKN PRKRA PRNP PRODH PRODH2 PRR5L PRXL2A PRXL2B PRXL2C PSAT1 PSEN1 PSIP1 PSMB5 PSPH PTGDS PTGES PTGES2 PTGES3 PTGIS PTGR1 PTGR2 PTGR3 PTGS1 PTGS2 PTK2B PTPRK PTPRN PXDN PXDNL PXN PYCR1 PYCR2 PYCR3 PYROXD1 QKI RACK1 RAD52 RBM11 RBPMS RBX1 RCAN1 RELA REST RGN RGS14 RHOB RIDA RIMKLA RIMKLB RIPK1 RIPK3 RNF112 ROMO1 RORA RPS3 RRM2B RWDD1 S100A7 S100A9 SCAP SCARA3 SCARB1 SCD SCD5 SCGB1A1 SCLY SCP2 SDC1 SDS SELENOF SELENOK SELENON SELENOP SELENOS SELENOT SELENOW SEPHS1 SEPHS2 SERINC3 SERINC5 SESN1 SESN2 SESN3 SETX SFPQ SGK2 SGPL1 SHMT1 SHMT2 SIGMAR1 SIN3A SIRPA SIRT1 SIRT2 SIRT4 SIRT6 SLC16A1 SLC16A11 SLC16A3 SLC16A7 SLC16A8 SLC1A1 SLC1A4 SLC1A5 SLC22A13 SLC23A2 SLC25A1 SLC25A12 SLC25A17 SLC25A24 SLC27A1 SLC27A2 SLC27A3 SLC27A4 SLC27A5 SLC27A6 SLC2A6 SLC36A1 SLC36A2 SLC36A3 SLC36A4 SLC38A1 SLC38A2 SLC38A3 SLC38A5 SLC38A6 SLC38A7 SLC39A8 SLC3A2 SLC45A3 SLC4A1 SLC4A11 SLC4A4 SLC5A12 SLC5A8 SLC6A14 SLC6A17 SLC6A6 SLC7A10 SLC7A11 SLC7A7 SLC7A8 SLC8A1 SMPD3 SNCA SOD1 SOD3 SOX9 SP1 SPHK1 SRC SREBF1 SRR SRXN1 STAT1 STAT3 STAT6 STAU1 STAU2 STC2 STK24 STK25 STK26 STOX1 STX2 STX4 SUMO4 TACR1 TAT TBC1D24 TBXAS1 TECR TECRL TH THEM4 THEM5 THG1L THNSL2 TIGAR TLDC2 TLR4 TLR6 TMEM161A TNF TNFAIP3 TNFRSF1A TNXB TOR1A TP53 TP53INP1 TPI1 TPM1 TPO TRAP1 TREM2 TREX1 TRIB3 TRPA1 TRPM2 TSC1 TST TWIST1 TXN TXN2 TXNDC17 TXNDC2 TXNIP TXNRD1 TXNRD2 TXNRD3 TYRP1 TYSND1 UBE3A UBIAD1 UBQLN1 UCN UCP1 UCP2 UCP3 UGT1A8 UROC1 VDAC1 VKORC1L1 VNN1 VRK2 WDTC1 WNT1 WNT16 WRN XBP1 XRCC1 ZBTB20 ZBTB7A ZC3H12A ZFAND1 ZNF277 ZNF580 ZNF622
Column: 12967_2025_6305_MOESM3_ESM.xlsx-Table_S2-Metabolic_genes

Paper: PMC11899055
